Gene lists read by software from the paper's tables and supplementary files (Rummagene). Names were converted to human gene symbols, whatever the organism studied; row order is not kept.

Genes (7): ATP2B1, EVX1, KCNK3, LSP1, PIK3CG, RXFP2, WNT2B
Column: v1.xml-Table_2-Unnamed_6

Genes (16): CACNA1D, CACNB2, CAPZA1, CASZ1, CDK6, ENPEP, FBN2, FES, FGF9, MOV10, NFATC2, NPPA, RSPO3, TBX3, TRIM36, WNT2B
Column: v1.xml-Table_3-Unnamed_6

Paper: PMC13353209
